Paper: PMC9287628
Source: Rummagene, which extracts columns of genes from supplementary tables. Genes are given as human symbols even where the study used another organism, and not in the table's order.

Column: mmc6.xlsx-Sheet1-Unnamed_5
Genes (1523): A1CF, AARSD1, ABCA1, ABCA12, ABCA13, ABCA6, ABCA7, ABCA9, ABCC10, ABCC12, ABCC9, ABHD16A, ABL1, ABRA, ACACB, ACAD10, ACHE, ACIN1, ACLY, ACOXL, ACSF3, ACSM5, ADAM19, ADAM9, ADAMTS1, ADAMTS18, ADAMTS2, ADAMTSL5, ADCY10, ADCY2, ADCY5, ADCY7, ADGB, ADGRA2, ADGRE3, ADGRL1, ADGRV1, AEBP1, AFAP1, AFF3, AFG3L2, AGAP4, AGBL1, AGER, AGFG1, AGL, AGXT, AHDC1, AHNAK2, AK5, AKAP13, AKAP9, AKNA, AKT1, ALCAM, ALDH1B1, ALDH1L1, ALDOA, ALG9, ALKBH5, ALPL, AMBN, AMBP, ANKFN1, ANKIB1, ANKK1, ANKMY2, ANKRD18B, ANKRD26, ANKRD30B, ANKRD44, ANKRD54, ANKS1A, ANKS1B, ANOS1, ANTXR2, AOX1, AP2A1, AP2M1, APBB1IP, APOB, APOBR, APOC3, AQP4, ARAP1, ARCN1, ARF1, ARFGEF1, ARHGAP12, ARHGAP18, ARHGAP20, ARHGAP23, ARHGAP25, ARHGAP28, ARHGAP30, ARHGAP31, ARHGAP35, ARHGAP36, ARHGEF17, ARID1A, ARID3A, ARIH1, ARL13B, ARL17A, ARMC3, ARMC7, ARV1, ASGR2, ASPH, ASPM, ASTE1, ASXL2, ATAD2B, ATAT1, ATF7, ATF7IP, ATG12, ATG2A, ATL1, ATMIN, ATP10A, ATP10B, ATP11B, ATP13A2, ATP1A2, ATP1A3, ATP2B2, ATP4A, ATP8A2, ATP9A, ATR, AZU1, B3GNT3, B4GALNT2, BABAM2, BAIAP2L1, BAZ1B, BBS7, BBX, BCAM, BCL11A, BCL7B, BCL9, BEST1, BICDL1, BICRA, BIN1, BIRC3, BIRC6, BLVRA, BOD1L1, BRD10, BRD7, BRF1, BRINP2, BRWD1, BTBD8, BTNL2, BTNL8, BTNL9, BUD13, BZW2, C11orf21, C11orf42, C12orf60, C16orf78, C1orf87, C2CD4D, C3orf70, C7, C8orf76, CABLES1, CABP1, CACHD1, CACNA1E, CACNA1F, CACNA1I, CALCR, CALD1, CALML5, CAMTA1, CANX, CAPN10, CAPN13, CAPZB, CARD6, CASP5, CASP8, CASS4, CATSPER1, CATSPER4, CBARP, CC2D2A, CC2D2B, CCAR1, CCDC154, CCDC171, CCDC180, CCDC38, CCDC39, CCDC74A, CCDC88B, CCDC9B, CCHCR1, CCKAR, CCN6, CCNC, CCR7, CD109, CD1B, CD22, CD244, CD248, CD9, CD96, CDC42BPA, CDH11, CDH2, CDH6, CDH8, CDH9, CDHR2, CDK11A, CDKN2A, CEACAM18, CECR2, CEL, CELA3B, CEMIP2, CENPN, CEP290, CFAP54, CFAP57, CFH, CFHR2, CGREF1, CHD1L, CHD2, CHD4, CHD9, CHEK2, CHGB, CHST5, CHST8, CHSY1, CHURC1, CIITA, CILP2, CLCA1, CLCN6, CLEC18B, CLEC2A, CLPB, CLSTN1, CMTM5, CMYA5, CNBD1, CNGB1, CNNM1, CNNM4, CNOT6L, CNOT9, CNPY3, CNTN6, CNTNAP2, CNTNAP4, CNTRL, COA1, COBLL1, COIL, COL14A1, COL17A1, COL18A1, COL1A2, COL26A1, COL4A4, COL4A5, COL5A2, COL7A1, COMP, COP1, COPA, COQ10B, COX18, COX8A, CPEB4, CPED1, CPNE7, CPVL, CR1, CRACD, CRACDL, CRIP1, CROCC, CRYGB, CSF2RA, CSMD3, CSNK1E, CSPG4, CSTF2T, CT47B1, CTAGE1, CTDP1, CTH, CTNNA2, CTR9, CTSL, CUL9, CUX2, CXCL16, CXorf66, CYFIP1, CYP11B1, CYP21A2, CYP2A7, CYP2C8, CYP2U1, CYP7B1, CYRIB, D2HGDH, DAPK2, DBX2, DCAF12L1, DCAF5, DCC, DCLK3, DCT, DDX11, DDX60, DEAF1, DENND1C, DENND3, DENND4A, DGKQ, DHRS4, DHX34, DHX37, DIAPH2, DIAPH3, DIP2A, DISC1, DISP3, DKC1, DKK1, DLGAP3, DLGAP5, DLST, DMAC1, DMD, DMXL2, DNAAF8, DNAH10, DNAH12, DNAH14, DNAH17, DNAH5, DNAH6, DNAH7, DNAH8, DNAH9, DNAI3, DNAJB1, DNAJC28, DNASE2, DNHD1, DNM2, DOCK5, DOCK7, DONSON, DPEP3, DPM1, DPP4, DPY19L1, DPY19L2, DPY19L3, DRC8, DRD2, DRD4, DRICH1, DSC2, DSCAM, DSCAML1, DSG3, DSTYK, DUOXA1, DUOXA2, DYNC2H1, DYNC2I1, EBF2, ECPAS, ECT2L, EDA, EDIL3, EFNB1, EGF, EIF2B3, EIF4B, ELF3, ELOF1, ELOVL4, ELP1, ELSPBP1, EMC3, EML2, EMX1, ENAH, ENDOV, ENOX2, ENPP2, EP300, EP400, EPB41L3, EPB41L4A, EPC1, EPPK1, EPS15, ERCC2, ERCC6, ERICH6B, ERP29, ESCO2, ESF1, ESPNL, ESYT2, ETAA1, EZR, F12, FAAP100, FAM107B, FAM120B, FAM13B, FAM171B, FAM186A, FAM193A, FAM3A, FAM47B, FANCI, FAT1, FAT4, FBXL3, FBXO32, FBXW10, FCGR2C, FCGR3A, FCHO2, FCSK, FER1L6, FGA, FGF22, FGFBP1, FGFR2, FHAD1, FHIP1A, FIBCD1, FILIP1, FIP1L1, FIRRM, FIS1, FKBP15, FLG, FLII, FLT3LG, FMN1, FNBP4, FOLH1, FOXD4L3, FOXF1, FOXF2, FRAS1, FREM1, FREM2, FREM3, FRMD6, FSCN3, FSD1, FSIP2, FXN, FXR1, FXYD4, GAB2, GAB3, GABPA, GABRB3, GABRG1, GABRQ, GABRR2, GARIN5B, GAS2L2, GBP2, GBP3, GCN1, GCSAM, GCSH, GDF1, GDF2, GDNF, GFAP, GFM2, GGA2, GGT5, GIT2, GJB1, GK, GKN1, GLDC, GLDN, GLI3, GLI4, GMDS, GMEB1, GNB1L, GOLGA6A, GOLGA6L2, GOLGA6L4, GOLGB1, GOLM2, GOLPH3L, GOLT1A, GPAA1, GPATCH4, GPD1, GPR156, GPR158, GPR21, GPR37, GPR37L1, GPR82, GPSM1, GPX1, GRAMD1C, GRB14, GRIP1, GRK4, GRM4, GRM5, GRM6, GTF2A1L, GTPBP6, GYPB, H2AC16, H2BC11, H2BW2, H4C9, HADHB, HAUS1, HAVCR2, HBG1, HCK, HCRTR1, HCRTR2, HDAC5, HECA, HECTD1, HEG1, HELLS, HERC1, HEXD, HEYL, HFM1, HGFAC, HGS, HIP1, HLA-A, HMBS, HMG20B, HMGCR, HNRNPA1, HNRNPD, HORMAD1, HOXA1, HPS5, HRAS, HRC, HRCT1, HRNR, HSD11B2, HTR3B, HTR5A, HTRA4, HUWE1, ICAM5, ICOSLG, IDH1, IDO2, IFI30, IFIT5, IFT80, IGFBPL1, IGHMBP2, IGSF10, IGSF11, IGSF22, IGSF23, IGSF5, IKZF2, ILDR1, INHBA, INO80E, INSR, INTS2, INTS4, INTS7, INTS9, IQCN, IQGAP3, IQSEC3, IRAK3, IRX4, IRX6, ITGA8, ITIH2, ITIH4, ITIH5, ITK, ITLN1, ITM2C, JAG1, JAK1, JPH3, KANSL1, KAT2A, KAT8, KBTBD13, KCNA3, KCNA5, KCNB1, KCNC2, KCNC3, KCNG2, KCNG3, KCNH2, KCNH4, KCNH8, KCNJ12, KCNJ6, KCNK5, KCNMB2, KCNN1, KCNT2, KDELR2, KDM3A, KDM5B, KDR, KHDC4, KIAA1328, KIF16B, KIF21B, KIF3B, KIF4A, KIR2DL1, KLHL1, KLHL32, KLHL36, KLRF2, KMT2C, KNDC1, KNL1, KNTC1, KPNA2, KRABD2, KRT10, KRT14, KRT27, KRT3, KRT35, KRT82, KRTAP1-3, KRTAP10-5, KRTAP11-1, KRTAP4-11, KRTAP4-5, KRTAP4-8, KRTAP5-10, KRTAP9-1, KSR1, KY, KYNU, L3MBTL3, LACTB, LAMA1, LAMA4, LAMP1, LAPTM4B, LARP7, LDB3, LEPR, LETMD1, LGMN, LHPP, LIG4, LILRA6, LILRB2, LILRB3, LILRB4, LIMD1, LIMK2, LMLN, LMNA, LMNB2, LMO7, LONP1, LPO, LRAT, LRATD1, LRFN2, LRP1, LRP1B, LRP8, LRRC27, LRRC38, LRRC43, LRRC4C, LRRC63, LRRC7, LRRC8A, LRRC8D, LRRD1, LRRN3, LRRTM1, LRTM3, LSM14A, LSM4, LTA4H, LTBP1, LUC7L2, LUZP4, LYSMD2, MACF1, MADCAM1, MAGEA3, MAGEC1, MAGI1, MALRD1, MAML3, MAN2A1, MAN2A2, MAN2C1, MANF, MAP1B, MAP4K3, MAPK1IP1L, MAX, MBD4, MC4R, MCF2, MCTP1, MDC1, MDGA1, MDGA2, MDN1, MED12L, MED15, MEGF10, MEIG1, MFAP4, MICALL1, MICALL2, MICU2, MIGA2, MINK1, MIOS, MKI67, MKNK1, MKRN3, MLKL, MLLT10, MME, MMP11, MMP20, MORF4L2, MPDZ, MPO, MPV17, MRGPRF, MRM2, MRNIP, MROH6, MROH8, MRPL20, MRPL51, MRPS6, MS4A2, MSANTD1, MSL3, MSRB3, MST1, MSX2, MTBP, MTCH2, MTERF2, MTFMT, MTFP1, MTOR, MTRF1L, MTSS1, MUC12, MUC16, MUC3A, MUC4, MUC6, MUCL3, MVP, MXI1, MYBPC2, MYCBP2, MYCBPAP, MYH1, MYH15, MYH2, MYH9, MYLK, MYO18B, MYO1E, MYO7B, MYO9B, MYOM1, MYRFL, NAALAD2, NACAD, NADK, NALF1, NAP1L2, NAP1L3, NAV1, NBEA, NBEAL1, NBPF10, NBPF9, NCAM1, NCAPG2, NCBP2, NCK1, NCKAP1, NCKAP5, NDC1, NDOR1, NDRG1, NDST2, NDUFS7, NDUFV3, NEB, NECAB1, NEDD1, NEK10, NEK9, NELFA, NELFE, NETO1, NEURL4, NF1, NFKBIZ, NGB, NID1, NLGN4X, NLN, NLRC5, NLRP14, NLRP9, NMI, NNMT, NNT, NOBOX, NOP58, NOS1AP, NOTCH1, NOTCH2, NPAT, NPC1L1, NPFFR2, NRBP2, NRK, NRP1, NRROS, NRXN1, NRXN3, NSD1, NSF, NT5C1B, NT5C2, NTF4, NTM, NTRK1, NUF2, NUFIP2, NUP153, NUP93, NXF2, NXN, NXPH4, NYAP2, OAS2, OBSCN, OFD1, OLFM3, OPA1, OR10A7, OR10G8, OR10G9, OR10H4, OR10S1, OR11A1, OR11H4, OR13C5, OR13J1, OR1I1, OR1L3, OR1N1, OR2A14, OR2L8, OR2M3, OR2T8, OR4C16, OR4D1, OR4M1, OR4M2, OR51B5, OR52H1, OR5D14, OR5H14, OR5H6, OR5K1, OR6B2, OR6C2, OR6C3, OR6M1, OR8B8, OR8H2, OSCAR, OTC, OTOF, OTOGL, OTUD7B, OVCH1, P2RX7, PABPC1L, PALB2, PAPLN, PARD3, PARP4, PARP6, PASD1, PAX9, PCDH12, PCDH17, PCDHA10, PCDHA2, PCDHB1, PCDHB14, PCDHB4, PCDHB5, PCLO, PCSK5, PCSK7, PCYT1B, PDCD11, PDE3B, PDE4A, PDE4DIP, PDE7A, PDHA2, PDLIM3, PEDS1, PEG10, PEX16, PEX26, PGBDF, PHACTR3, PHF2, PHF3, PHF8, PHIP, PHLDB2, PICALM, PIK3CA, PIK3R5, PIKFYVE, PIP4P1, PIWIL2, PJA2, PKD1, PKD1L1, PKD2, PKDREJ, PKHD1, PKHD1L1, PKP2, PLA1A, PLA2G4A, PLA2R1, PLAGL2, PLCD3, PLCE1, PLCH2, PLD3, PLEKHA5, PLEKHA7, PLEKHD1, PLEKHG3, PLEKHG5, PLEKHH3, PLSCR4, PLXNA2, PLXND1, PMFBP1, PODXL, POFUT1, POLR1E, PON1, POTEC, POU2F2, POU4F2, POU5F1, PPFIA3, PPHLN1, PPIC, PPM1H, PPP1R9A, PPP2R5A, PPP2R5B, PPP4R4, PPP6R3, PRAMEF13, PRAMEF2, PRB3, PRDM12, PRDM14, PRDM6, PRDX3, PRDX4, PRELID3B, PREPL, PREX1, PRG4, PRH2, PRICKLE2, PRICKLE3, PRKACB, PRKCB, PRKCG, PRKG1, PRMT7, PROSER1, PRPF40A, PRR16, PRR22, PRR23E, PRRC2A, PRRC2B, PRSS37, PRX, PSD2, PSG11, PSKH2, PSMC2, PSME1, PTGDS, PTK2B, PTPDC1, PTPN13, PTPN14, PTPRC, PTPRD, PTPRO, PTTG1IP, PUM2, PXDN, PXYLP1, QSOX2, R3HDM2, RAB3GAP1, RABEP1, RABL2B, RABL6, RAC1, RAD51B, RAD54L, RAD54L2, RADIL, RAF1, RAI1, RANBP17, RANBP6, RANBP9, RAPGEF5, RAPGEF6, RARB, RASA3, RASGEF1C, RASGRF2, RASSF5, RASSF9, RB1, RB1CC1, RBBP6, RBBP8, RBM12, RBM14, RBM23, RBM33, RBMXL3, RBP3, RCN3, REG3G, RELN, REXO1, RFC3, RFPL3, RGL3, RGPD1, RGS22, RHPN2, RIC8A, RIGI, RIMBP2, RIMBP3, RIMS2, RIOK3, RIPOR3, RIPPLY2, RLBP1, RNF113B, RNF135, RNF169, RNF19A, RNF34, RNF40, RNF7, ROBO3, RP1L1, RP9, RPAP1, RPAP2, RPF1, RPS12, RPS29, RRBP1, RRP12, RSPH10B2, RSPO4, RTKN2, RTL1, RUFY2, RUNX1T1, RUVBL1, RUVBL2, RYBP, RYR1, RYR2, RYR3, S1PR4, SAE1, SALL2, SALL3, SAMD12, SBF1, SCAF4, SCN4A, SCN5A, SCN9A, SCNN1D, SCO2, SCRIB, SDC1, SDHC, SDK1, SDK2, SEC24B, SEC31A, SEL1L3, SELENON, SELENOP, SEMA3A, SEMA5A, SEMA6C, SERINC1, SERPINB1, SERPINB12, SETD1A, SETDB1, SETDB2, SETX, SEZ6L2, SGCZ, SGSM1, SH3GL2, SH3RF1, SHANK1, SHE, SHISA7, SHROOM2, SIGLEC8, SKAP1, SKIC2, SKOR1, SLC10A7, SLC12A4, SLC16A2, SLC17A3, SLC1A6, SLC22A16, SLC24A1, SLC24A4, SLC25A20, SLC25A33, SLC25A38, SLC25A5, SLC26A11, SLC26A5, SLC2A13, SLC2A14, SLC33A1, SLC34A3, SLC35F5, SLC39A10, SLC39A12, SLC39A14, SLC47A1, SLC4A10, SLC4A3, SLC5A7, SLC5A8, SLC6A1, SLC6A19, SLC7A11, SLC9A1, SLC9B2, SLCO4A1, SLCO4C1, SLCO5A1, SLITRK6, SLU7, SMARCC2, SMC3, SMC6, SMCHD1, SMCO2, SMG5, SMOC2, SNTG1, SNX14, SNX17, SNX18, SNX19, SNX29, SOCS5, SOCS6, SOS1, SOS2, SOX11, SOX3, SOX8, SP110, SPAG9, SPATA31D1, SPATA31H1, SPATA32, SPATA6, SPEM2, SPG7, SPNS1, SPPL2C, SPRED1, SPSB3, SPTA1, SRCIN1, SRGAP1, SRPK2, SRRM4, SRRM5, SSTR5, SSX4B, ST18, ST7L, STAM2, STAP1, STAP2, STAR, STAT1, STIM1, STIM2, STK31, STMN1, STRC, STX16, SUFU, SUGCT, SUPT5H, SUV39H2, SYCE1, SYCP1, SYCP2L, SYNE1, SYNE4, SYNGR2, SYT15, TAC3, TARS3, TAS2R19, TAS2R5, TASP1, TATDN3, TBC1D3, TBC1D30, TBC1D9B, TBCK, TBKBP1, TBX2, TBXT, TCERG1L, TCF12, TCP11, TECPR1, TEKTL1, TEX11, TEX14, TFF1, TG, TGIF1, TGM2, TGM6, THAP12, THAP7, THBS1, THBS3, THEM5, TICAM1, TIGAR, TIMD4, TIMELESS, TKTL2, TLK2, TLN1, TLNRD1, TLR4, TLX1, TM2D2, TM9SF3, TMBIM6, TMC2, TMC5, TMEM106A, TMEM128, TMEM130, TMEM132B, TMEM132C, TMEM132D, TMEM140, TMEM145, TMEM254, TMEM273, TMEM71, TMIE, TNFSF12-TNFSF13, TNIP3, TNKS2, TNN, TNNT2, TNRC6C, TOM1, TOMM5, TONSL, TOR1A, TP53, TPH2, TPP2, TPRA1, TPTE2, TRABD2A, TRAF2, TRAFD1, TRAT1, TRIB2, TRIM43, TRIM56, TRIM58, TRIM73, TRIO, TRIP4, TRO, TRPC6, TRPM1, TRPM3, TRPM6, TRPS1, TRRAP, TSLIG1, TSPAN3, TSSK6, TTC39A, TTC5, TTC6, TTC9C, TTI2, TTLL2, TTLL7, TTN, TTYH1, TUB, TUBA3D, TUBGCP5, TUT4, TUT7, TXNDC5, TYRO3, U2SURP, UBASH3B, UBE2O, UBQLN3, UBR1, UBXN11, UBXN7, UCK2, UFC1, UFL1, UGCG, UGT2B17, UMODL1, UNC13B, UNC5A, UNC80, UNC93B1, UPK1B, USH1C, USP22, USP34, USP47, USP9X, UST, UTP14A, UVSSA, VAC14, VAV1, VAV2, VCP, VIP, VIT, VLDLR, VN1R4, VPS13D, VPS18, VPS25, VPS72, VSIG8, VWA5B1, VWDE, VWF, WAPL, WASHC5, WDR49, WDR62, WDR64, WDR81, WDR83OS, WDR87, WNK4, WSCD1, WSCD2, WWC3, WWP2, XKR6, XPO7, YBX3, YWHAE, YY1, ZACN, ZBTB14, ZBTB39, ZBTB40, ZBTB49, ZC3H12C, ZC3H13, ZCCHC10, ZCCHC2, ZDHHC11, ZDHHC15, ZDHHC2, ZEB1, ZFC3H1, ZFP2, ZGRF1, ZIC2, ZMIZ1, ZMYM6, ZMYND8, ZNF112, ZNF177, ZNF211, ZNF222, ZNF224, ZNF236, ZNF257, ZNF286A, ZNF311, ZNF335, ZNF384, ZNF385C, ZNF395, ZNF469, ZNF516, ZNF519, ZNF521, ZNF528, ZNF532, ZNF536, ZNF546, ZNF554, ZNF585A, ZNF585B, ZNF615, ZNF618, ZNF626, ZNF638, ZNF658, ZNF726, ZNF749, ZNF805, ZNF814, ZNF831, ZNF90, ZSCAN1, ZSCAN12, ZSCAN5C, ZZEF1
